Gene lists read by software from the paper's tables and supplementary files (Rummagene). Names were converted to human gene symbols, whatever the organism studied; row order is not kept.

Genes (10): IL6 MUC2 BCL2 TFF3 IL4 PTGS2 TCEAL1 GAPDH IL10 TJP1
Column: KGMI_A_1785803_SM1375.docx-1-Primer
Caption: Supplemental Material  Click here for additional data file

Paper: PMC7524312
